Paper: PMC6694746
Source: Rummagene, which extracts columns of genes from supplementary tables. Genes are given as human symbols even where the study used another organism, and not in the table's order.

Column: fgene-10-00670.nxml--Gene
Caption: etc.. In total, 41 genes have connection with CD80. The details are shown in **Table 2**  CD80 interacting genes in GO and OMIM that are associated with cardiovascular diseasesCCR2FASLGCXCR3CD40LGIL4
Genes (18): ZNF618, GJB2, EPB41L1, CD80, CNOT2, MICAL2, DYSF, MDFIC, SYN2, PNPLA6, ERO1B, KRT35, RASA1, P2RX6, CSGALNACT1, PRDM7, MUC16, ATXN1

Column: fgene-10-00670.nxml--Unnamed_1
Caption: etc.. In total, 41 genes have connection with CD80. The details are shown in **Table 2**  CD80 interacting genes in GO and OMIM that are associated with cardiovascular diseasesCCR2FASLGCXCR3CD40LGIL4
Genes (5): PTEN, IL18, TLR3, AKT2, CD40

Column: fgene-10-00670.nxml--Unnamed_2
Caption: etc.. In total, 41 genes have connection with CD80. The details are shown in **Table 2**  CD80 interacting genes in GO and OMIM that are associated with cardiovascular diseasesCCR2FASLGCXCR3CD40LGIL4
Genes (5): IL1B, NRP1, SCARB1, CXCL8, ICAM1

Column: fgene-10-00670.nxml--Unnamed_3
Caption: etc.. In total, 41 genes have connection with CD80. The details are shown in **Table 2**  CD80 interacting genes in GO and OMIM that are associated with cardiovascular diseasesCCR2FASLGCXCR3CD40LGIL4
Genes (5): INS, ITIH4, IL6, CD34, CXCL10

Column: fgene-10-00670.nxml--Unnamed_4
Caption: etc.. In total, 41 genes have connection with CD80. The details are shown in **Table 2**  CD80 interacting genes in GO and OMIM that are associated with cardiovascular diseasesCCR2FASLGCXCR3CD40LGIL4
Genes (5): STAT1, IFNA1, PIK3CG, ANPEP, IL10

Column: fgene-10-00670.nxml--Unnamed_5
Caption: etc.. In total, 41 genes have connection with CD80. The details are shown in **Table 2**  CD80 interacting genes in GO and OMIM that are associated with cardiovascular diseasesCCR2FASLGCXCR3CD40LGIL4
Genes (5): LMNA, CCL2, CD36, STAT3, CD40

Column: fgene-10-00670.nxml--Unnamed_6
Caption: etc.. In total, 41 genes have connection with CD80. The details are shown in **Table 2**  CD80 interacting genes in GO and OMIM that are associated with cardiovascular diseasesCCR2FASLGCXCR3CD40LGIL4
Genes (5): CCR2, CD40LG, FASLG, IL4, CXCR3

Column: Table_1.xlsx-TS-based_Coding_variants-Gene
Caption: genes, whereas the 6 are involved in 8 genes; see more details in the **Supplementary File**  Click here for additional data file
Genes (58): NBPF12, EPB41L1, ZNF888, CNOT2, CKMT2, MUC3A, DNAH2, OR10G2, SEC16A, ERO1B, LAT, KRTAP5-10, BAGE5, ZNF618, CSGALNACT1, MICAL2, BAGE3, OR4A5, GBP3, NBPF26, CDC42BPG, PABPC3, CLEC11A, PRDM7, MDFIC, RASA1, AK8, AGAP9, DYSF, GPRIN2, NUTM2F, OR10V1, RSPH14, JRK, RPEL1, HRCT1, PNPLA6, BAGE, SLC9B1, KRTAP10-5, GOLGA6A, SYN2, GJB2, ATXN1, BAGE4, EAPP, RBP3, WIPF3, KRT35, B3GNT3, ANKRD36, NBPF9, MUC16, P2RX6, INF2, YY1AP1, KDM6B, NBPF10

Column: Table_1.xlsx-TS-based_splicing_variants-Gene
Caption: genes, whereas the 6 are involved in 8 genes; see more details in the **Supplementary File**  Click here for additional data file
Genes (7): BAGE, BAGE4, MROH5, PDPR, DNAJB4, BAGE5, SNX13

Column: Table_1.xlsx-SS-based_coding_variants-Gene
Caption: genes, whereas the 6 are involved in 8 genes; see more details in the **Supplementary File**  Click here for additional data file
Genes (405): BSPRY, NUP58, ACSM4, RASA1, COL18A1, DRC3, KLF14, YY1AP1, ZNF568, PLEC, TPRN, IGFN1, SLC9A3, AMZ1, CKMT2, CD164L2, MYBPC3, FOXO6, PTX3, FLG, SERPINA2, SURF2, UGT1A7, WDR36, RERE, EPHB4, GPIHBP1, ACOX2, SYN2, ZNF717, CEBPG, DNAH3, HTR2C, PBXIP1, TMPRSS15, SLC60A2, POP7, IQSEC1, GPR33, SLC22A16, A2ML1, MPRIP, CCR5, CCT8L2, FLVCR2, HLA-C, ADRA2B, SPANXN3, WIPF3, DEFB131B, SLC10A2, ERO1B, RESF1, OR4A5, RGL3, SPATA31C1, SUCLG2, NEK3, ZNF560, NOPCHAP1, MAGEA6, GJB2, PRAMEF20, PABPC3, KRTAP4-8, SORBS2, EVL, KRTAP10-4, NKTR, DNAH1, PRAMEF4, RAG1, BAGE, FAT1, GDF5, PCDHB8, MUC5AC, DNAH9, CLSTN3, PRAMEF9, MUC3A, NBPF8, ABCG5, OR52N5, CNTNAP3B, ANKHD1-EIF4EBP3, PMEPA1, SMIM18, EXOSC10, CNTN2, NHSL3, RHBDF1, ZNFX1, EMILIN2, P2RX6, EFCAB5, ABRA, ARHGAP21, PXDN, KRT18, TMEM63A, SFMBT2, AIM2, TYW1B, ATXN1, SYNE1, LAMC1, NBPF19, PRAMEF10, EDN3, DENND1B, TPTE, ATN1, SLCO3A1, FGD2, EPS8L1, FDFT1, DENND6B, ABCA3, SLC39A4, AGAP9, H2BW1, NIPA2, GBP3, CHTF18, CYP4F12, ANKRD20A1, ZCCHC3, RXFP2, PCDHB3, SLC6A12, PRDM7, AGL, SAAL1, LYPD8, KDM6B, GRIPAP1, ABITRAM, MMP19, AADACL3, RNF212, DMKN, OR4C46, SPHK2, INF2, FBLIM1, ANKRD34C, LAT, NBPF12, ZNF107, MUC4, BAGE5, C1orf167, ZNF516, OR10G2, ATP8B2, RPEL1, FCGBP, C8orf89, LNP1, FYB1, GRB7, ACOX3, GTSE1, HMCN2, CNOT2, RCC1L, MAPK1, CEACAM6, SYNPO, COL14A1, ZNF90, KIF25, PCNT, OR9G9, CHRNA3, DEFB108B, KYNU, CRIM1, CFTR, PGD, PRAMEF19, KRTAP10-5, GTF2IRD2, ITPKB, KRTAP4-9, JRK, VPS13B, STKLD1, PYGL, NBPF9, CNN2, SLC9B1, LRRTM3, KRT10, PECAM1, UGT1A9, PTPRQ, MICA, GOLGA8M, C2CD4B, FNBP1L, LOC389831, SLC18A1, SH2B2, PEX5, MON1A, SKA3, EPB41L1, SYT6, PPP1R1B, CYFIP1, OR4E2, PSG7, HTT, OR8U1, OR4E1, ZNF625, ZNF888, CHMP2B, CFAP91, ANKLE2, PASD1, PCDHB13, MUC12, ANKRD35, RAPH1, HLA-DPB1, DACH1, MYO18A, BDH2, ATP10A, FRMPD2, ADCY4, EAPP, UPK3B, GRIK1, SPOPL, STARD9, CYP3A7-CYP3A51P, CCSAP, MRPS21, OR6J1, NUTM2F, FOXC1, CTAG2, ZNF618, SALL2, NUP214, PCDHGA4, GPRIN2, THOP1, HLA-A, SCNN1D, ZNF268, SACK1D, OR8U8, MAB21L3, ANKRD36C, COL15A1, GUSB, YAE1, ALPK3, PPP2R3A, HOMEZ, NUCLEOLIN, ARHGAP22, CCDC17, SP5, RSPH14, DENND2D, RBP3, NOM1, CCDC187, MRGPRX1, CCNJL, ARHGEF40, GNB5, TENT5A, MYSM1, CSAG1, CYP2C19, CEACAM20, ZNF180, CCDC88C, ADGRB2, CLEC11A, USF3, CALML5, MDFIC, SERPINA4, KIF16B, MYH15, BTBD17, FMO2, LRTM3, POLR1B, CSGALNACT1, MUC16, PRAMEF11, RPS6KB2, NIPA1, NBPF26, FAXDC2, RAG2, KHDC4, GOLGA6A, PPP2R2B, SERHL2, DNAH17, OR10V1, ENPP7, CYP4F22, ATOSA, EFCAB6, HAT1, MICAL2, HRCT1, ANKRD36, CC2D2A, ASPM, KRTAP10-7, SAMD11, STT3B, DYSF, EIF4EBP3, HLA-B, GOLGA8H, TTC6, CYP3A7, SULT1C3, SRPX2, VIT, FDXR, CD1A, KRTAP4-11, TRDN, IRF2BPL, PCDHB9, PNPLA6, MRC1, PRAMEF27, EFNA4, KRTAP5-10, DNAH2, CDC42BPG, NCOA4, NBPF10, BAGE4, TIMM23B, CNGA1, GJB4, B3GNT3, ACTL9, PPP2R3B, PLOD1, AK8, NDST2, PKHD1, IRAG1, CCDC38, KLRG1, BAGE3, SHE, ZMIZ2, NEB, GAGE10, MDH1B, KRT35, AKAP13, EMC10, CLK1, APAF1, BAHCC1, CHAT, ODAD4, KCNJ18, OR8G1, DDX5, ZNF658, RMDN1, PRMT3, ADGRG6, ZNF718, TAS2R41, TMEM38A, ARHGAP9, FOLR3, FOXK2, ZMYM4, SEC16A, BAHD1, CTDSPL, ZNF285, RHOC, FBXL6, CDHR4, VWF, CFAP107, ZNF318, BAK1, GNA15, MDN1, L3MBTL1, OR2T35

Column: Table_1.xlsx-SS-based_splicing_variants-Gene
Caption: genes, whereas the 6 are involved in 8 genes; see more details in the **Supplementary File**  Click here for additional data file
Genes (19): BAGE, POLR3H, BAGE4, HLCS, NPHP4, BAGE5, ORAI1, ASPN, DNAJB4, NEB, CYP3A5, KRTAP9-2, PDPR, ELMO1, SNX13, POLR2A, MROH5, NBPF10, ARHGAP12
